Paper: PMC9170695
Source: Rummagene, which extracts columns of genes from supplementary tables. Genes are given as human symbols even where the study used another organism, and not in the table's order.

Column: 41467_2022_30789_MOESM6_ESM.xlsx-Figure_3-Fig_3d
Genes (409): CPD, FAT1, EFS, SETD5, MSI1, C4orf50, EFNA5, RHBG, LSS, H4C2, TRAF7, TENM4, RAB31, ZNF516, CYB5D1, AUTS2, PCDH9, DCAF5, H2BC21, CTBP1, FIBP, LZTS1, TCF7, ENC1, ITPR2, FRS3, CKM, SERPINE2, PRTG, GNPTG, CACHD1, RAB12, ARHGAP45, DNAAF5, TANC1, MYL3, UBXN10, SOX11, ERRFI1, HS3ST3A1, HEXB, AAAS, NAA38, CENPM, USP3, DLL1, APCDD1, AKIP1, ZNF528, PDE3A, SH3PXD2A, KIF26A, KLF15, THEM6, CA2, TDRP, RPL7, ITGA5, GID4, PDZRN3, KLHL2, S1PR1, GAS1, RILPL1, AMIGO2, MLLT3, PLXND1, BMPER, HUNK, PREX1, NKD1, FSCN1, SMCHD1, LEF1, KDM6B, ZNF346, SDC3, YPEL2, PCDH10, FAM89A, PLXNA2, CERK, C16orf95, PRELID1, FAM81A, ARHGAP32, ETS2, ISL1, BIVM-ERCC5, GPC6, H2AC25, BRPF1, KCTD11, ACKR2, ZNF423, POGLUT2, VIM, H2AC20, GSE1, DUSP10, SP7, ERCC8, NOG, F3, ATPAF2, TSR3, TBXAS1, DYRK3, PPDPF, LRCH1, PROSER3, CCNT1, EMILIN2, GRHL3, ADRA2C, TACR3, NT5DC3, RCC2, ADAMTS9, LIN9, TNS2, SEMA5A, ROR2, TSPAN8, WNT5A, EGFLAM, JAG1, CCND1, RAP2B, RPIA, ALPK1, COL1A2, MCOLN3, CLCF1, IFT140, SP5, BIVM, MTCL1, PLXDC1, PTCH1, FST, TENT5A, CCDC92, CFAP97, GRPEL1, HOXA1, SSBP4, AMOTL2, ID1, ZCCHC24, TNFAIP3, ASNS, PDAP1, ZNF804A, UIMC1, JAKMIP1, ALDH3A2, RNASE4, TBC1D9, GADD45G, KMT5B, PLAAT5, VPS28, SOCS3, SOWAHC, ZNF700, TRABD2B, ZCWPW1, H2AC12, PPP1R3D, MIXL1, GADD45B, GRXCR2, ZNF316, NUDT18, TNRC6C, GLIS1, PATL2, TNIK, MAP1LC3B, EVX1, ALS2CL, ELF1, OBI1, RAB24, H2AC21, PPP6R3, CPSF3, LPAR1, GAREM1, MSX1, TCF7L1, CHD3, ZBTB21, ARID3A, MSX2, ACTA2, MAN1A1, SLC27A6, LIPA, TNFRSF11B, TGFB3, ZHX2, SAMD4A, TXNIP, NBEAL2, RREB1, ID2, ARRB1, SMAD6, SDK2, ANP32B, ARL4C, HIGD1A, KCNMB4, TNFRSF10A, MED15, TUBA4A, AGO2, PRKD3, ACSF2, ZBED1, MLXIP, CCDC85B, HAND1, TLNRD1, PPM1L, HECW2, NOP14, MLLT6, PCED1B, SH3BP4, CNOT6L, PCDHGC4, ADD1, IKZF5, TP53I11, MRPS18B, PLEKHH3, FZD4, GRK5, ALCAM, ODC1, ABTB2, KCP, TCF20, COL5A1, SMPDL3A, ATG16L2, MRPL55, HEG1, ZNF436, BUD31, HCN1, PSMG2, ANG, TEAD3, ARHGAP10, CRABP2, AGPAT5, HES1, MRGBP, SHISA6, ANKRD44, NOD1, ZHX1-C8orf76, BMP2, MESP1, ZBTB2, FZD8, HES6, DYNLL2, CDK6, TBXT, BOLA1, SLC10A7, WBP4, VENTX, RBM14-RBM4, BEND3, TNRC18, TMSB10, TMC8, FBXL14, ETFB, JUNB, PDGFRA, LGR5, DUSP5, SFT2D2, PPP1R9B, CSK, NNAT, TSHZ3, RBP1, RARA, DNAJB2, ST3GAL1, MACROH2A2, OTULIN, C17orf100, ZC3H12C, ANKRD53, L1CAM, PPP1R2, PPHLN1, CHRAC1, ARHGEF17, COTL1, PHF2, SRGAP1, GATA3, FOS, CCDC82, MARCKS, MAFG, MEIS1, MIB2, FGF10, ATXN7L1, SHBG, TMIE, ARF1, FGF8, PPM1J, TRAF4, CMTM8, UNC5C, CEP104, REST, BCAR3, H2BC26, PARP14, MEIS2, CDC42EP4, AADAT, SORL1, SLC35E4, GOLGA2, NOTUM, GALNT13, HEY2, SNPH, NCAM1, MUS81, PALM2AKAP2, TMEM190, MCFD2, ACTC1, ABHD14A-ACY1, MARCKSL1, SPSB4, GRK4, RHOB, COLEC12, ASXL1, GATA6, SNX33, MAP3K8, MTCL2, ZBTB37, LIMD2, SNAI1, WIPF1, TBX3, BHLHE40, KDR, SHD, GPC1, ZMYND11, TSPAN14, CDH24, INSYN1, SALL3, TENM3, CHD7, SLC75A1, KDM7A, PTPDC1, ANP32A, CUEDC1, MTA2, SLC16A2, SOX5, AJUBA, TMEM63A, TSPAN18, ACADSB, NR1D1, PIM3, COL6A2, NPR2, ANKRD13B, H2BC12, NALF1, ZNF83, PCBP4, HAAO, DSP, CFAP184, GFER, TNFAIP2, FLT1, GALNT17, JDP2, DKK1, KLHDC1, TOMM34, SHB

Column: 41467_2022_30789_MOESM6_ESM.xlsx-Figure_3-Fig_3g
Genes (246): ZFP41, LAMB1, CD34, CLSTN3, PYGO1, ZNF703, ALOX12, PRELID2, MPLKIP, CTDSP1, PAQR4, ILKAP, CDYL2, TEX22, HOXB8, MYB, C8orf33, FOXK1, FIGNL2, HMOX2, VPS29, EFNB3, CLEC14A, EXO5, KAZALD1, SLC43A2, TSPAN5, TSSK3, BTG2, HOXB9, ESAM, OAF, FHOD1, SFXN3, IL11, ITPRIPL2, PTTG1IP, FOXF1, CPXM1, SHANK3, SRXN1, HLX, CASP2, GIT1, TMEM88, ACVRL1, PCDH1, LRRN4, MFSD11, NRARP, PCDH15, ARRDC2, TUBB6, TMTC4, ANXA2R, RING1, NXNL2, PEX10, TBC1D24, HHEX, CCDC15, POLR2H, H1-0, TASOR, SOX18, TJP2, DUSP14, NACC2, SYNJ2, DCHS1, ISM1, CCDC57, SH3BP2, BCL6B, OPRL1, ADCY4, BRINP1, ZNF343, LRRC4, PDZD7, FAM43A, TBX20, EHBP1L1, PCGF2, PEAR1, ZC3H12A, SCN3B, FLT3LG, CLIP2, VAV3, TIGD7, FBXO15, TAMALIN, RBP5, MICOS13, JUN, SLC25A12, FAT4, CHST3, PXDC1, KLF2, DHRS3, DACH1, NR2F1, CLCN2, SLC8A3, FXYD5, FGD5, LUZP1, LRRC37A3, FNBP1, CNTRL, ST8SIA4, ZFPM1, LOXL3, TRAK1, ALOXE3, EGR1, PCGF5, TXNDC5, NFATC2, KHK, MATCAP1, INKA1, DGAT1, SOX7, YAF2, EPB41, PHLDA2, RASIP1, NRP1, INAFM2, ZFTA, TMEM200B, ANKRD33, FAM78A, ELF4, RGS19, FLI1, ZNF599, HOXB3, TDRD10, JMJD7-PLA2G4B, BAIAP2, THBD, SHISA4, ENTREP2, PRKCE, SUGCT, EMID1, TAF8, PSTK, TTC3, LRRC8C, MAPKAPK3, TOR4A, GDPD5, RPS6KA3, ICAM1, PPM1M, VASH1, CPNE2, HEY1, TPPP2, MAPK11, PITPNM2, DYSF, GPR83, CANX, EPB41L4A, CRIM1, ARID5B, PDLIM7, FBRSL1, PIGP, TCEA2, CCND3, NFKBIB, PCDH17, NID1, HOXB5, HPCAL1, NEK3, TNFSF12-TNFSF13, RCSD1, ABCC4, HS3ST3B1, GLI3, PLEK2, SAMD14, TLE6, HOXB2, CORO2B, AGFG2, SLC16A3, BCORL1, CEP131, PYM1, BCL2, PPT2, HIPK2, FLRT2, JMJD7, SLC22A4, PSMA1, ETV5, ATXN1, ZNFX1, COL4A1, BCAT2, PRRT1, GPR180, TMEM255B, IQGAP2, HOXB4, DDAH1, GJA4, TSHZ1, ZCCHC7, MT2A, F2R, ZFR, CNTNAP1, TBXA2R, ZBTB7A, SP6, GCAT, TAOK2, IDUA, P4HA2, NPHS1, TWSG1, IGFBP6, IER5L, ZNF467, PRDM8, ADCY6, HOXB6, TAL1, LETM1, TMEM65, PPP1R16B, ADCY9, DGKD, BNC1, ACE

Column: 41467_2022_30789_MOESM6_ESM.xlsx-Supplementary_Figure_5-Unnamed_0
Genes (461): ITGA4, OBSCN, HCK, DLC1, TRADD, DCHS1, RELT, NFE2, RIN1, GABRE, YPEL2, TXNIP, TAL1, ADCK5, ARSG, RFTN1, RARA, DBP, FBRS, MAP3K5, PDE3A, ACKR2, IKZF1, ME3, LRRC32, AKAP19, TUBA8, GALNT10, SLC40A1, POU2F2, HERC3, CD34, KCNN4, RAB11FIP5, MEIS2, GRAMD4, PPFIA4, PRAC1, MXRA8, DNAJC6, ESAM, TLNRD1, KCP, PLEC, FOXK1, LDLRAD4, KLF16, GUCY1A1, CPQ, ICAM4, ST3GAL5, CACNB3, MCAM, ALOX15, FNDC10, NTRK3, DYRK3, ZEB2, ZFPM2, NRXN2, TRPC6, CRPPA, ZNF688, TNFRSF13C, TENT5C, SYTL4, PSD, INPP4B, COL24A1, ST8SIA6, RIN3, MAPK11, ITPKB, CRTC3, TIMP3, PIK3IP1, PDE4A, GP1BB, SERHL2, MEGF6, NRP1, RAI1, SIAE, ARID5B, STAT5A, MRC2, EXOC3L1, PDE8B, KSR1, RIPOR3, FCRLB, ALS2CL, ABHD14B, CISH, GPR162, FLT4, STAB1, PPM1M, HOXB9, ACVR1B, GFOD1, ZNF436, PLD4, SP7, PIK3R5, PLD1, PRSS36, ADRB2, LRRC37A3, TET2, MAN2A2, YAF2, ANKRD33B, ZNF800, ACHE, IGFBP7, SLC66A2, MAP1A, VASH1, EPDR1, SLC22A31, FBXL8, HAAO, HOXB5, KIAA0513, BAALC, ABCC3, CNOT6L, SEC31B, NDRG1, CBX8, ZBTB16, PDGFC, GATA2, ITPKA, SFXN3, PEAR1, NOD1, STIM1, NBEAL2, EFS, SPNS2, TTLL3, MPO, EXOC6, SNX32, KCNK17, FLNC, DES, HOPX, KDM6B, TICAM1, ACVRL1, SH2D3C, ST3GAL1, ADAP1, MEF2C, ZNF343, RCSD1, PTPRE, VAV3, GNG8, ADRA2A, GSAP, PLAGL1, GAD1, MEIS1, OSBP2, ADAMTSL4, TMEM163, EPAS1, TM6SF1, MMP11, PLCG2, SH2D2A, STX11, DENND2D, SFRP5, TNFAIP3, PPP1R14C, HOXB7, FAM53B, CPM, AMPD3, E2F2, CDC42EP1, SLC16A3, HBM, FHIP2B, MAST3, HLX, SLC8A3, TBX3, PSD4, SUSD1, RGS6, TNFRSF1B, MPL, EFEMP2, CKM, ITGB3, MLLT3, KCNE3, HOXB3, HSBP1L1, JUNB, ATP2A3, MAPK12, LOX, SIRPA, LYSMD2, KALRN, SNTA1, HDAC11, TBXAS1, DOCK8, SCO2, SPACA9, MITF, FGF11, DENND6B, HIPK2, CAMK1D, TACC1, FOSB, DEGS2, GAREM2, SPTB, PCSK6, NTRK1, OSBPL5, ADARB1, ASIC4, SPINK2, UAP1L1, SRCAP, ANPEP, BCORL1, TTYH2, HOXB6, ZMIZ1, TMEM74B, ZNF276, AGAP2, LAMP1, SAMD14, ELF4, ATP8A2, CRHBP, OPRL1, PDE4D, SYNE1, MLLT6, ICAM1, GRK4, APBB1IP, GGACT, LY6G5C, TNXB, CHST2, RAB37, MERTK, GLB1L2, OSBPL6, TMEM185B, IGF2, MTURN, BCL6B, FAAH, DLK1, TRANK1, ASIC1, TBXA2R, INPPL1, GFI1B, ARHGAP27, NKX6-2, ERN1, ACCS, GAB3, C15orf61, LEF1, DGKI, ABHD14A-ACY1, CXCL1, KLHL26, EVA1B, EFNB1, RASSF5, MATK, ADCY7, WASHC1, CDKN2A, PLEKHG4, RIPOR1, PTPRM, ERMP1, PRKCB, PITPNM1, MBNL3, LMO2, CDH11, ABHD6, DUSP28, CCDC8, D2HGDH, PCBP3, CHST13, NFAM1, PGGHG, PPP3CC, ALDH5A1, MAPKAPK2, LRRC4, CHD3, ROM1, ADCY6, TK2, STRIP2, ADCY4, SPX, CPED1, PLEKHA2, RAB26, SMYD2, KLF11, LEPR, MYO15B, ARHGAP6, CSAD, PLEKHA7, CRIP1, MAFF, CDH6, LIX1L, DAPK2, IL10RA, PFKFB3, GNAZ, SEZ6, MAST4, CD300A, HOXB2, PLEKHG1, ETV2, SOAT1, ACE, KLHL35, ALOX12, UBASH3B, TMEM62, PPARGC1B, BHLHE40, CERCAM, MECOM, DYNC1I1, RHOBTB3, CD6, NRGN, SH3BP5, SPHK1, P2RX5, SLC24A3, TGFB1, DUSP10, LURAP1L, HHEX, ZHX1, PADI2, CHST11, CBFA2T3, PTK2B, MGAT3, NFATC1, FAM78A, HSPA12B, ZNF385A, TMCC2, ERG, ARPIN, BCL3, FLI1, ACRBP, NPM2, CDH23, IFI16, LRRC7, NPW, TMC8, L3MBTL1, ATP8B4, SLC18A2, CPAMD8, KCNH2, VWA3B, BIVM, MYB, DMTN, GATA6, RARRES1, FRMD4B, ERF, PREX1, ANK1, FBRSL1, PTGS1, VPS37B, WNT11, GBGT1, KCNQ4, GIPR, CTDSP1, PIK3CD, NRROS, PRR29, SLC10A7, ZNF467, ADAM8, KCNAB2, CXCL2, VSIR, EFHD2, RUNX1, VWCE, PMP22, RNPEPL1, DENND3, MOB3C, FGR, MFSD2B, MROH1, DLGAP3, PHRF1, DOCK11, GUCY1B1, THEM6, TMEM86A, DGKD, ITGB2, ARHGAP22, GRM3, FMNL1, TSPAN9, NIPSNAP3B, ANKMY1, TSPOAP1, EXOC3L4, PHC2, SH3BP2, PDZD8, SERTAD2, DYNLT5, SYK, ENC1, MT1E, BMP1, KIFC3, RILPL2, F13A1, TMEM88, RNF144A
